Paper: PMC8621259
Gene lists read by software from the paper's tables and supplementary files (Rummagene). Names were converted to human gene symbols, whatever the organism studied; row order is not kept.

Column: cells-10-03236.nxml--Protein_Name
Caption: of hEDS myofibroblasts, 21 of which showed increased levels and 11 a decreased expression (**Table 1**)  Proteins identified by LC-MS/MS analysis in the secretome of hEDS myofibroblastsMMP1SERPINH1TGFBIIGFBP3LMNAFN1LGALS1CALUENO1HSPA5PDIA3LRP1DKK3HEXBCOL6A3PSAPTXNDC5P4HBNUCB1CFL1PPIBTHBS2COL1A1HSPG2VCLISLRB2MTIMP2PTX3COL3A1SERPING1COL5A2
Genes (32): B2M HSPA5 PTX3 LGALS1 PDIA3 CALU COL5A2 COL3A1 COL6A3 SERPINH1 TGFBI HEXB TXNDC5 ISLR VCL COL1A1 FN1 PPIB MMP1 IGFBP3 ENO1 SERPING1 P4HB LMNA PSAP LRP1 THBS2 TIMP2 CFL1 NUCB1 HSPG2 DKK3
